Paper: PMC11115967
Gene lists read by software from the paper's tables and supplementary files (Rummagene). Names were converted to human gene symbols, whatever the organism studied; row order is not kept.

Column: mic-11-155-s01.pdf-2-GENE_TO
Genes (6): EXOSC10, EXOSC4, TENT4A, TRAF3IP2, UPF1, ZCCHC7
